Source: Rummagene, which extracts columns of genes from supplementary tables. Genes are given as human symbols even where the study used another organism, and not in the table's order.

Genes (8): SMN1, MMP2, TBP, TNC, SNAI2, HMBS, SEMA3A, ICAM1
Column: 395_2020_837_MOESM1_ESM.docx-2-Gene
Caption: Supplementary file1 (DOCX 24 kb)

Paper: PMC7716900
